Paper: PMC4450249
Gene lists read by software from the paper's tables and supplementary files (Rummagene). Names were converted to human gene symbols, whatever the organism studied; row order is not kept.

Column: JEV-4-26760-s001.pdf-21-PDIA4
Caption: Quantitative and qualitative analysis of small RNAs in human endothelial cells and exosomes provides insights into localized RNA processing, degradation and sorting  Click here for additional data file
Genes (14): DDX21, DOCK4, H2AC13, H2AC8, H3C11, HES7, KLB, LAMTOR1, NUCKS1, NUFIP2, POLR2A, TOP2A, TSLIG2, YWHAG

Column: JEV-4-26760-s001.pdf-22-TMEM181
Genes (15): CDK6, EIF4B, GSK3B, H1-5, HNRNPA0, JUND, KLF9, MT-ATP6, PHLDA1, RLF, RPL23A, TCOF1, TPM4, UTP20, WEE1

Column: JEV-4-26760-s001.pdf-23-SNORA42
Genes (18): A2M, ANKRD50, ARFGEF2, ARHGAP35, CAVIN1, CCNA2, CERK, CREB3L2, DYNC1H1, E2F1, FZD4, H3C8, JAK1, MAP1B, RAB22A, SETD7, TNKS, TRAM2

Column: JEV-4-26760-s001.pdf-24-FTLP3
Genes (19): AOPEP, BIRC6, CBX5, CHP1, CSNK2A2, FAM168B, FSTL1, LAMC1, MARCKS, NCBP1, NKD1, NUDT21, PAK2, PANK3, SFPQ, SLC7A1, SPEN, SSR3, TAOK1

Column: JEV-4-26760-s001.pdf-25-PPA1
Genes (21): ARL6IP1, CBL, EIF4EBP2, EPRS1, FEM1B, FOXK1, GNA13, GNG12, HSPA4, IPO7, LMTK2, LRRC58, MSN, PCBP1, RAC1, SGSH, SPRED1, SUPT16H, TMEM245, UGCG, ZFP91

Column: JEV-4-26760-s001.pdf-26-NOTCH2
Genes (20): C6orf62, CENPF, CRIM1, DDX6, DOCK1, EIF2AK2, EP300, H4C13, HSPA5, IGF2R, MED13L, PDZD8, PSMB2, PTX3, PURB, SELENOI, SKI, TASOR2, TOMM20, ZRANB1

Column: JEV-4-26760-s001.pdf-27-NRAS
Genes (21): AXL, CDC5L, DCBLD2, DDX3X, GJA1, H2AC12, H2AC16, H4C4, IRF2BPL, KIF11, MAN2A1, MIB1, PTPN11, SASH1, SKIC3, SNTB2, SPCS3, TNKS2, TOR1AIP2, TRAK2, TSPYL1

Column: JEV-4-26760-s001.pdf-28-SPTLC2
Genes (23): AFF4, B4GALT1, BPNT2, CDCP1, COL5A2, EXT1, FGF2, GNAI3, HERC2, HIPK2, MAPK1, MAPRE1, SACK1D, SAMHD1, SERPINB9, SF3B1, SMC1A, SRRM2, TOP1, TOPBP1, UBASH3B, UTRN, VAMP3

Column: JEV-4-26760-s001.pdf-29-H1F0
Genes (20): AKAP11, ANKRD40, BLTP3A, CHD1, H3C12, H3C7, IGFBP5, KBTBD2, KIF1C, PTGFRN, RAB14, RAB3B, RANBP2, RLIM, SMARCA5, SYNPO, TUBB4B, TUG1, UBE2R2, UBXN7

Column: JEV-4-26760-s001.pdf-30-LARP1
Genes (20): ACTR2, CORO1C, CPD, CPSF2, EIF5B, ELK4, FBN1, H2BC17, IQGAP1, LMAN1, NDC80, NEK7, PAFAH1B1, PHIP, PTAR1, PYGB, SLC7A11, STT3B, ZBED4, ZBTB38

Column: JEV-4-26760-s001.pdf-31-SNORD53
Genes (23): AARS1, BBX, CCDC6, CD2AP, CD44, DENR, DIMT1, EIF2S2, GCN1, GNB4, ITM2B, KIF14, KPNA3, LNPEP, MAP1LC3B, PPP2CA, RHOA, ROCK1, TMED7, UBE2G1, URB1, USP31, ZNF451

Column: JEV-4-26760-s001.pdf-32-RAD21
Genes (18): ASPM, BOD1L1, CLIC4, DNAJC13, ISG15, ITPR2, KPNA4, MCM6, NUP188, PRPF40A, RASSF3, REST, RNF114, TM9SF3, TPR, WASF2, WDFY1, WWTR1

Column: JEV-4-26760-s001.pdf-33-CCNI
Genes (21): CEP55, COL8A1, DDX60, DEK, DHX15, DTX3L, HEG1, HERC1, LOXL2, MAGT1, MED13, OSMR, PDS5A, PTP4A2, RB1, SCARB2, SEL1L, SMC5, TTC28, USP34, ZBED6

Column: JEV-4-26760-s001.pdf-34-DYNC1LI2
Genes (14): FAM199X, G3BP1, GXYLT1, IFIT2, LRRC59, MMP1, OAS3, PARP4, RORC, SEC22B, SGO2, SLC30A7, SLC38A2, SRSF3
